Paper: PMC2880217
Gene lists read by software from the paper's tables and supplementary files (Rummagene). Names were converted to human gene symbols, whatever the organism studied; row order is not kept.

Column: nihms146120.nxml--Results_from_African_Americans_in_this_study
Caption: severity scale (MSSS) using linear regression analysis with relevant covariates placed in the model (**Table 4**)  Genotype-Phenotype analysis in African AmericansGeneCD58EVI5RGS1IL7RDRB1IL2RaCD6TNFRSF1AGPC5CLEC16aIRF8CD226TYK2
Genes (11): IL7R, GPC5, IL2RA, TYK2, TNFRSF1A, CD226, CD6, EVI5, IRF8, RGS1, CD58

Column: nihms146120.nxml--Unnamed_0
Genes (10): EVI5, IL7R, TNFRSF1A, CD226, TYK2, IRF8, CD58, CD6, GPC5, RGS1
